Paper: PMC7291412
Source: Rummagene, which extracts columns of genes from supplementary tables. Genes are given as human symbols even where the study used another organism, and not in the table's order.

Column: v1.xml-Table_1-Gene
Genes (36): ADA, ADA2, ATM, CD4, CD40LG, CIB1, CORO1A, CXCR4, DCLRE1C, DOCK8, GATA2, ICOS, IKBKG, IL2RG, IL7, ITGB2, ITK, JAK3, LCK, LIG4, MAGT1, NFKBIA, NLRP1, PIK3CD, PIK3R1, RASGRP1, RFXANK, RHOH, SMARCAL1, SPINK5, STK4, TMC6, TMC8, TPP2, WAS, ZAP70

Column: v1.xml-Table_2-Unnamed_0
Genes (38): ADA, ADA2, ATM, CARMIL2, CD4, CD40LG, CIB1, CORO1A, CXCR4, DCLRE1C, DOCK8, GATA2, ICOS, IKBKG, IL2RG, IL7, IL7R, ITGB2, ITK, JAK3, LCK, LIG4, MAGT1, NFKBIA, NLRP1, PIK3CD, PIK3R1, RASGRP1, RFXANK, RHOH, SMARCAL1, SPINK5, STK4, TMC6, TMC8, TPP2, WAS, ZAP70
